Paper: PMC6525141
Gene lists read by software from the paper's tables and supplementary files (Rummagene). Names were converted to human gene symbols, whatever the organism studied; row order is not kept.

Column: 251_2019_Article_1112.nxml--Gene_name
Caption: sHLA-F*0**1**  HLA-F*01:01-restricted peptides derived from LCL721.221 cellsPRR2BGAPDHTUBA1BHNRNPA1HRH3ANXA1PKMSS18PPIAENO3YWHAZUSH2AACTB
Genes (12): TUBA1B, PPIA, SS18, ACTB, GAPDH, PKM, USH2A, HRH3, HNRNPA1, ANXA1, ENO3, YWHAZ
